Paper: PMC12046688
Source: Rummagene, which extracts columns of genes from supplementary tables. Genes are given as human symbols even where the study used another organism, and not in the table's order.

Column: 13098_2025_Article_1707.nxml-Table_5-Gene_symbol
Genes (10): ABCG1 ADIPOQ INS KCNQ1 LEP MTNR1B PPARG SLC2A4 TNF TXNIP

Column: 13098_2025_1707_MOESM2_ESM.xlsx-Table_S2-Gene_Symbol
Genes (7): ADIPOQ GCK HNF4A INS LEP PPARG SLC2A4

Column: 13098_2025_1707_MOESM2_ESM.xlsx-Table_S4-Gene_Symbol; 13098_2025_1707_MOESM2_ESM.xlsx-Table_S5-Gene_Symbol
Genes (5): GCK HNF4A INS PPARG SLC2A4
